Paper: PMC12692009
Source: Rummagene, which extracts columns of genes from supplementary tables. Genes are given as human symbols even where the study used another organism, and not in the table's order.

Column: ijms-26-11653.nxml-Table_2-Gene
Genes (10): ARID1A, CREBBP, ERBB2, FGFR3, KDM6A, KMT2D, PIK3CA, RB1, TERT, TP53

Column: ijms-26-11653.nxml-Table_3-Gene
Genes (12): CCND1, CDKN2A, CDKN2B, E2F3, ERBB2, FGF19, FGF3, FGF4, MDM2, MTAP, RB1, SDHC

Column: ijms-26-11653.nxml-Table_4-Gene_Chi-Squared_Mutations
Genes (5): AR, ATRX, BIRC3, CDKN1A, ERBB2
